Paper: PMC3289391
Source: Rummagene, which extracts columns of genes from supplementary tables. Genes are given as human symbols even where the study used another organism, and not in the table's order.

Column: fphar-03-00029.nxml--Sirtuin
Caption: Two isoforms (IF) are shown for SIRT2 and SIRT5, respectively. The ESA (“essential for SIRT**1**)  Summary of posttranslational modification sites of human sirtuinsSIRT1SIRT2SIRT3SIRT4SIRT6
Genes (5): SIRT3, SIRT4, SIRT2, SIRT1, SIRT6
